Paper: PMC4306187
Gene lists read by software from the paper's tables and supplementary files (Rummagene). Names were converted to human gene symbols, whatever the organism studied; row order is not kept.

Column: main.nxml--Unnamed_0
Caption: (**Table 1**)  Samples used were from four different studies: [1] age-matched control sheep fed a normal diet (control); [2] sheep fed a metabolic acidosis (MA) diet for six months followed by the MA diet and twelve months of MA diet and treated by vehicle (MA1), raloxifene (RAL) or alendronate (ALN); [3] sheep fed an MA diet for eight months followed by six months of the MA diet combined with vehicle (MA2) or zoledronate (ZOL); [4] sheep subjected to ovariectomy and fed an MA diet for a year, followed by a year of the MA diet and vehicle (MA3 + OVX) or parathyroid hormone (PTH). Control, MA1, RAL and ALN were euthanized after 12 months, MA2 and ZOL at 14 months and MA3 + OVX and PTH at 24 monthsnControlMA1ALNRALMA2ZOLMA3 + OVXPTH
Genes (5): ARLN, PNMA1, PNMA2, PTH, RALA
